Paper: PMC5593158
Source: Rummagene, which extracts columns of genes from supplementary tables. Genes are given as human symbols even where the study used another organism, and not in the table's order.

Column: ThibodeauMCS001628.nxml--Gene
Caption: to be low compared with other sarcomas (SARC) but comparable to normal tissue expression (**Table 1**)  Copy number RNA expression metrics of selected genes in our leiomyosarcoma (LMS) tumor compared with the gene expression distribution from RNA-seq pooled data of all TCGA tumors, all TCGA matched normal, TCGA sarcoma tumors, and Illumina Human Body Map 2.0 (data from 16 human tissue types)%tileAKT1AP4B1ARATMATRXBRCA1CD27CD274CHEK2ESR1ERBB2FHHMGA2IGF2IGF2BP2JAK1KITMED12MDM2MDM4NFE2L2PLAG1PGRRAD51BTP53
Genes (25): AR, FH, IGF2, BRCA1, PGR, ATM, NFE2L2, JAK1, KIT, ATRX, TP53, MDM2, CD27, AKT1, RAD51B, PLAG1, CHEK2, HMGA2, MED12, CD274, ESR1, MDM4, ERBB2, IGF2BP2, AP4B1

Column: supp_mcs.a001628_Supplemental_Table_S1.xlsx-small_mutations-Ensembl_gene_ID
Caption: Supplemental Material
Genes (26): SF3B2, SCAMP4, PUS7L, TRPM8, EIF4G1, ZNF600, ASCC3, BRCA1, QARS1, TNXB, ECSIT, ZNF627, LCE3E, H2BW2, STAB2, MASTL, CCRL2, OVCH1, GOPC, SLC6A8, MESP2, NECTIN2, DNAH9, VEGFC, HAO2, MYH4

Column: supp_mcs.a001628_Supplemental_Table_S1.xlsx-small_mutations-hugo
Caption: Supplemental Material
Genes (28): STAB2, PCDH20, HAO2, NECTIN2, FCGBP, TNXB, ECSIT, PUS7L, OVCH1, BRCA1, MASTL, CCRL2, LCE3E, OR8U3, DNAH9, ZNF627, MESP2, SCAMP4, H2BW2, MYH4, ASCC3, SLC6A8, VEGFC, SF3B2, ZNF600, GOPC, TRPM8, EIF4G1

Column: supp_mcs.a001628_Supplemental_Table_S1.xlsx-structural_variants-gene1
Caption: Supplemental Material
Genes (23): IGSF10, MTA1, SPAG16, PHACTR2, ANP32B, ELOF1, MED13, SLC25A26, HS2ST1, GALNTL6, MBD5, MYT1L, CAPN2, S100PBP, FAF1, HFM1, RERG, CCDC171, PSIP1, CHIC2, LRRC69, VLDLR, MPDZ

Column: supp_mcs.a001628_Supplemental_Table_S1.xlsx-structural_variants-gene2
Caption: Supplemental Material
Genes (20): PCCA, NOMO1, NAV3, SDK1, SLC39A11, MYT1L, NFIB, MBD5, RAD51B, ELOF1, ANP32B, FAF1, RAB2A, AARS1, HFM1, SCAPER, ZNF627, CCDC171, MPDZ, CFAP263
